Paper: PMC9980243
Source: Rummagene, which extracts columns of genes from supplementary tables. Genes are given as human symbols even where the study used another organism, and not in the table's order.

Column: media-2.xlsx-TableS1-Unnamed_4
Caption: cell counts and biomarkers14. In this study, we considered a total of 240 traits (**Supplementary Table S2**)
Genes (224): ITPK1, C1GALT1, ABCB5, HFE, MGA, ASPSCR1, SLC2A12, SFTPD, SYN3, RING1, IL13, ITGB8, BTC, USP3, DHDDS, TSLP, HLA-B, SPATS2L, FBXL20, QSOX2, ASTN2, DYSF, CLEC16A, FTO, SPMIP8, VRTN, NEXN, ID4, LCT, TSEN54, RREB1, TRIP11, BTBD1, RPAP1, LOX, QTRT1, ARL15, AFAP1, HSPA4, RALGPS2, SPATA9, SLC7A10, DMWD, UQCC1, FADS1, SH2D7, STN1, FRAS1, IL33, GLIS3, PARD3, EMSY, TSPAN8, EML4, FAM227B, AMZ1, ADGRG6, HMCN1, LPP, TNPO1, ZGPAT, DNAH12, HTR4, RASSF3, IGF1, SYN2, MFHAS1, ZBTB38, ETS1, LMOD1, TUBB, IFT38, CCDC69, NDFIP1, GSTCD, DSP, CCDC91, EYA2, JAZF1, ZNF337, WWOX, PRDM11, FAM168A, OVOL1, FKBP4, SEC24C, IL4R, RPS26, TNXB, ARMC2, LTBP4, RNF220, NR5A2, RARB, PAPPA, DDX5, CRADD, CISD3, HLA-DQA1, PPP6R2, PTCH1, PHF13, BCAS3, THRA, EFCAB5, DST, CDC123, ABLIM3, TNS1, FGD6, RUNX1, KANSL1, TET2, CPSF2, ATAD2B, ADAM19, AIMP1, NRROS, SKAP2, CHRM3, RBMS1, RFX3, TMEM232, NPNT, RIN3, RBMS3, TGFB2, HLA-DPB1, MFAP2, NCOR1, TLR1, CIB4, RSRC1, TESK2, SLMAP, SLC14A2, HTRA1, TSPAN14, CACNA2D3, BCL2L11, ASIC4, REC114, ADRB2, PARVA, ITGA1, NPIPB7, ADCY5, SPAG17, TEKT5, IL33R, ME3, BMP6, RORA, LRMDA, DOCK9, MICA, CHRNA3, LRP1, AHNAK, COMTD1, MTHFSD, C1orf54, DNLZ, FAM13A, VGLL4, MET, RAB5B, AP3B1, BMF, ZKSCAN1, ITGAV, TEAD1, ADORA1, DENND2D, SLC1A2, EEFSEC, GSDMB, BACH2, AGMO, OR5V1, STAT6, MICAL3, FAF1, AGER, THSD4, MMP15, ZFP82, SNRPF, DCC, EFEMP1, CHRNB4, LINGO1, MECOM, TOP2B, FOXP1, MN1, MSRB3, CABLES1, TENT4B, RUNX3, SUCLG2, RASGEF1C, GRIN2A, TSHZ3, BCHE, CLDN7, JMJD1C, CDKAL1, MYPN, KCNQ5, PIK3C2B, ZMIZ1, SMAD3, IER3, TRIM26, CFDP1, NOL4L, ADAMTSL3, RRP15, BOP1, SPPL2C, MTCL1, PHB1, IGF2BP2

Column: media-2.xlsx-TableS5-Table_S5_Differential_gene_expression_by_GRS; media-2.xlsx-TableS5-Unnamed_1
Caption: cell counts and biomarkers14. In this study, we considered a total of 240 traits (**Supplementary Table S2**)
Genes (55): HLA-DQB1, PTPN1, CASP6, HLA-DQB2, DDX42, VARS2, COQ8A, ZBTB21, KCTD13, NSG1, SLC44A4, HLA-G, HLA-A, NMT1, ATM, ZSCAN23, TCF19, CFAP20DC, BTN3A2, HEATR5B, LDLRAP1, GSTM1, ITGA6, STARD10, SLC22A5, EIF1AY, TTC24, BCL11B, RGPD5, ODF2, ANKRD35, IER3, ZFP57, C11orf24, TGS1, MAP3K9, RPS26, RNF5, GSDMB, RBM17, ZC3H13, HLA-DQA1, SNPH, HLA-DRB5, ILF3, ANGPT1, RBL2, LRCH1, H4C13, APBA2, CSTF1, NELL2, NISCH, IMMT, RAB6B
